Paper: PMC8568953
Gene lists read by software from the paper's tables and supplementary files (Rummagene). Names were converted to human gene symbols, whatever the organism studied; row order is not kept.

Column: fonc-11-754220.nxml--Gene
Caption: and EPHA2 and EGFR-sensitive genes (ERBB3, ERBB2, EREG, AREG, NT5E, and PTEN, summarized in **Table 1**)  Anti-EGFR sensitive/resistant genes at expression levelERBB3ERBB2AREGEREGNT5EPTENAXLPRSS1EPHA2TRAP1
Genes (10): PTEN, PRSS1, AXL, TRAP1, AREG, NT5E, EREG, ERBB2, ERBB3, EPHA2
